Paper: PMC4733320
Gene lists read by software from the paper's tables and supplementary files (Rummagene). Names were converted to human gene symbols, whatever the organism studied; row order is not kept.

Column: v1.xml-TABLE_2-Nearby_Gene
Genes (6): ACYP2, NAF1, RTEL1, STN1, TERT, ZNF208
